Paper: PMC10882623
Gene lists read by software from the paper's tables and supplementary files (Rummagene). Names were converted to human gene symbols, whatever the organism studied; row order is not kept.

Column: ao3c05854_si_001.pdf-5-H4
Genes (13): C4A, C5, HMX1, C3, C12orf57, C9, SUPT20H, SSNA1, RPS16, NR4A1, C2, BBS9, C7
